Paper: PMC11585886
Gene lists read by software from the paper's tables and supplementary files (Rummagene). Names were converted to human gene symbols, whatever the organism studied; row order is not kept.

Column: mmc1.xlsx-Sheet2-Supplementary_Table_2_List_of_FACS_antibody
Genes (5): CD19 CD27 CD38 CD69 CD83
